Source: Rummagene, which extracts columns of genes from supplementary tables. Genes are given as human symbols even where the study used another organism, and not in the table's order.

Genes (11): NLRP3 MARCHF1 MARCHF2 GAPDH GSDMD MARCHF9 MARCHF3 IL18 MARCHF11 APP MARCHF8
Column: 11011_2024_Article_1459.nxml-Table_1-Gene_Mouse

Paper: PMC11573812
